Paper: PMC10564429
Source: Rummagene, which extracts columns of genes from supplementary tables. Genes are given as human symbols even where the study used another organism, and not in the table's order.

Column: aging-15-205054-s004.xls-Sheet1-Supplementary_Table_4_Angiogenesis-related_genes_from_GeneCards_database
Caption: two reliable databases, namely GeneCards, from which we obtained a list of 1138 genes (**Supplementary Table 4**)
Genes (1137): FGFR4, SPARC, JAK2, MST1R, ZEB1, TNF, ROBO4, RBX1, ADORA3, MMP9, NFKB1, PKD1, GADD45A, STC1, APELA, ICAM1, GATA2, COL22A1, E2F7, ITGA3, PGR, ALK, THPO, DICER1, CD34, CLEC14A, MTOR, PLAUR, TSHR, CREBBP, PKD2, FOXO1, PDGFRA, KLK14, DPP4, SRPX2, HMGB1, ITGA1, BSG, BECN1, FGFR2, ANGPTL6, MDM2, MACC1, E2F1, GTF2I, COL1A2, PSEN1, APP, MET, NCAM1, MAPK7, IGF1, CYBA, TET2, EGLN1, RET, HDAC5, MMP7, CASP9, ARHGAP22, CPB2, SPON2, THBS1, IL9, CXCL8, SELE, CDK2, CTNND1, PRKD1, MGAT5, EDNRB, RBCK1, NRXN3, IL12B, NRAS, EGFL6, NTRK1, PGF, CXCR2, SHC1, LTA, ELAVL1, SPP1, TNFAIP2, BDNF, EDNRA, GIT1, TWIST1, IGFBP7, MTA1, NES, METAP1, HMGA2, SCG3, UBC, PTGIS, FGF2, CDH1, THBS2, BMP1, FGFR1, FLT1, TUG1, TNFSF10, RARA, GREM1, RTN4, TMSB4X, RELA, NRP1, FOXO3, IKBKB, BCL2, IDH1, ADAMTSL4, JAM3, CDKN1B, PTX3, ANXA5, TGFBI, CDH2, FGF3, MPO, CSPG4, VEGFB, EGR1, HDAC1, POSTN, RASGRP1, PLPP3, PTGS1, ROBO1, EREG, SOX18, SMAD2, IL5, NAMPT, APLNR, RAC1, CD160, F2R, FGF4, PDGFA, SST, CEBPB, RAP1A, AQP1, TIMP1, NTRK2, NR4A1, NOL7, ADGRA2, FGF1, PFKFB3, APOA1, HLA-G, LRP5, RHOJ, SCUBE2, MXRA8, HBEGF, MED28, HAS2, SHB, PLA2G3, PTPN11, CDKN2A, BIRC3, C3, AGO2, EIF4EBP1, HGS, TMIGD2, ESR1, SH2B3, ITGB4, CCN3, MMP15, FGF18, ACE, SYK, TBXA2R, MERTK, HDAC9, PCNA, RPS6KB1, IL1B, SPHK2, RAP1B, CPQ, IFNA1, APOE, FILIP1L, AGTR1, C1GALT1, DUSP1, SPRY2, PI4KB, RHO, TGFB2, ITGB1BP1, ADGRB2, AKT2, TGFB1, MAP3K5, ENPEP, KLF2, TNNI2, EPHA1, VIM, MMRN2, SELL, RASIP1, BMX, FGFR3, ABL1, CCR1, MCL1, CXCR1, FBXW7, HIF1A, TGFBR3, ADGRA3, ARHGEF4, NGFR, NPTX1, TIE1, PROKR2, PLAU, HMOX1, PTPN6, ITGA2, TSPAN12, FOXC2, CCR6, GRP, RCAN1, FABP4, SEMA3C, GATA6, ACVRL1, GAL, FLT3, MIF, AGGF1, KISS1, TNFSF11, RACK1, TARS1, STAB2, SLC17A5, ERBB2, HK2, DDB1, UNC5B, IFNB1, GH1, RNF213, CXCL5, PIK3CA, EGF, EIF4E, ERN1, SOX2, AMOTL2, TOP1, RCAN2, LGALS1, PDCD6, KLHL20, CXCL17, SOD1, EPHA3, SIRT2, ADM2, NODAL, MMP2, PF4, IL11, CCDC134, CALCRL, PKNOX1, MEN1, CCL23, OS9, GAB1, FGFBP1, CSF2, MAPK14, PLXNC1, MPL, F2, ITGA5, EPHB4, DNMT1, ADAM10, SRF, HIF1AN, OPTC, CYCS, MINAR1, PON1, PROKR1, FKBPL, YARS1, DLL1, TNNI1, USP20, SEMA4D, ANGPTL4, COL4A5, PLG, EPHA4, EGFR, NOTCH1, CAPN2, IL4, MMP10, YJEFN3, FGF10, SARS1, CXCL11, SDC4, TGM2, ETS2, CLDN5, SOD2, AGO1, COL4A2, PIK3R6, APEX1, COL8A2, WNT7B, EPOR, CCBE1, NTN4, SMAD3, ANTXR1, THBS4, EFNA1, CASP3, PDCD10, FN1, IL2RA, VEGFA, PDCL3, TRAF6, CDK1, BDKRB1, IL7, CYP2C19, CCR5, LOX, TNFRSF11B, CNR2, KLK3, CHUK, TNFSF12, IKBKG, NTN1, GATA1, CITED4, SIRT1, NRXN1, FGF7, HSPA5, CDH13, NGF, PTPN3, HMGCR, PPIG, CDK4, JAK1, CDK5, CHI3L1, CHGA, BRCC3, ALKBH8, ADAMTS13, CCL19, MFGE8, AHR, JMJD8, TRPC6, CD248, BIRC5, TSGA10, SLC2A1, SETD2, PKM, MMP1, BAIAP2, CCR3, EPHB1, ARNT, TP63, ITGB2, RLN2, FCGR3A, CSNK2A1, CRP, UNC13D, PIK3CD, HPSE2, KDR, ITGAV, CCL4, WT1, TEK, PAK1, CDKN3, SLIT2, PTGER4, CHRDL1, GDF15, INHBA, EPHB3, C5, PLN, HAND2, ELANE, PRSS23, HSPA4, MAP2K5, IGFBP1, GLI1, PDGFC, HRAS, GJA1, EFNB2, ITGAX, IL2, CREB3L1, ERBB3, PGK1, EMP2, BCAS3, NFKBIA, MMP19, CCL5, NOTCH2, HADHA, ADGRB1, PECAM1, FMNL3, ANPEP, CX3CL1, SGK1, HSPG2, FGF6, INSL6, SHROOM2, ID2, ADAM8, TLN1, NR3C1, EMILIN2, LAMTOR5, ERAP1, F8, YBX1, AGTR2, BMP2, ANGPT2, RB1, SELP, SOAT1, CXCL16, IL32, COX5A, CSF1, EPHB2, BCAR1, INSR, KRIT1, CYBB, MAPK9, PARVA, RUNX2, FZD5, GJA5, ARHGAP24, NPY, PTAFR, BMPR1A, FOXP1, HSPB6, ATP5IF1, PF4V1, CCL2, RASA1, DKK1, PPARGC1A, COL1A1, POFUT1, SOX17, NDRG4, CD276, PRCP, CD151, SUCNR1, ROCK2, CTSL, ADAM9, AR, PTGS2, PRL, TIMP3, PI4KA, E2F8, PLXNB1, MEOX2, ITGA4, STK11, CCL3, SEMA4A, GDF2, RNASE1, CCN1, HMGA1, ATP7A, ADGRG1, KIT, PPARD, ESRRA, CALR, METAP2, SEMA3B, PIK3R1, SPHK1, GLUL, PROM1, NRARP, CTSB, PROK2, EPHA2, TNN, MYCN, PPARG, FUT1, PPP1R16B, HDGF, KDM5A, ERG, CARD10, ELK3, RAB13, NEO1, CD36, ID3, CD40, HAS1, CP, OTULIN, TAC1, CHRNA7, CXCL2, PLCG1, IL13, NOTCH4, JUP, GHSR, STAT5B, PROCR, AGER, ACKR3, AKT3, BIRC2, REN, EFNA3, PRKAA1, IFNG, DCN, ALOX15, ESR2, ALOX5, LGALS3, VHL, BAX, RAMP2, SDC2, ADTRP, RNH1, B2M, LIF, GPR4, NCBP2AS2, ENG, PXN, CCDC88A, ALOX12, PLAT, FBLN5, HFE, PLXND1, TGFA, LEPR, BAIAP2L1, ADGRB3, ZC3H12A, PDGFRB, EDN1, SOCS3, PPARA, PRKCB, RARRES2, BMP7, TJP1, ALB, CDC25C, HTN1, HOXD3, BMP6, CDH5, CAPN6, PITRM1, THBD, TLR9, VCAM1, CRIM1, ANXA1, SFRP2, TXN, TRAF2, CMKLR1, HMMR, FZD4, IL6R, EDN2, SOCS6, CD82, HIPK1, CFH, JAG1, PRKX, VCL, PLXDC2, CXCL12, PTK2, CAMP, CRIPTO, SERPINE1, FASN, ITGB8, TFPI2, SH3BP1, ANGPTL1, NUDT6, PIM1, NPR1, PML, TKT, ID1, TXNIP, LAMB1, ITFG1, AMOT, ATF2, EDIL3, IGFBP3, IFNA2, CSF1R, ADAM12, ETV7, ID4, ANGPTL3, SDCBP, HHEX, IGFBP5, RETN, AGT, ARL6IP5, PTTG1, FLT4, UGT1A1, BMPER, MDK, NRP2, NOX5, TIMP2, GATA4, ATF4, FOXM1, TGIF1, SEMA5A, SSTR2, TYMP, CCR7, ITGB5, ARMS2, STAT1, SERPINF1, JAM2, MMP3, AXL, RNF31, STS, ADORA2B, COL4A1, WNT7A, RECK, AKR1B1, CCL20, SEMA6A, IL1RN, TBXAS1, NME1, IL3, CTTN, HEY1, TGFB3, PTP4A3, HOXB9, CYP1B1, PTGER2, NINJ1, XBP1, S100A13, APOH, IGF2, ADGRE5, AFP, RAPGEF2, CD24, PTK2B, CAV1, SHH, ING4, ADAMTS8, CYP2C9, CIB1, VEZF1, KRAS, TLR3, HOXB13, PDGFB, COL4A4, DLL4, ATF3, CCNB1, ADAMTS9, STAT3, TGFBR2, PTN, VAV3, HRH1, PANK2, KITLG, NR1H2, NOX1, IL6, GFAP, KRT18, ANG, ROBO3, TLR4, SERPINA4, IQGAP1, WARS1, BMP10, AGK, EIF2AK3, WARS2, PTPRB, CTNNA1, IL1A, VEGFC, MKI67, COL4A6, TACR1, ADAMTS10, COL13A1, PRKAA2, NECTIN4, CD44, PTK7, APOLD1, TP53, LCN2, VEGFD, PDK1, IL33, COL5A1, TBK1, COL4A3, FBLN1, CCL21, PTEN, MELTF, TERT, FOXA1, CCL28, MYH9, PENK, RHOC, HRG, CCR4, CCR10, SMOC2, LTB4R2, SMAD4, GHRL, BCL2L1, RAPGEF3, CXCL6, FOS, STUB1, RRAS, ADM, CDKN1A, HSP90AA1, SIK2, GAS6, FGF9, MAP3K7, S100A1, AGR2, VDR, ANGPT4, IL17A, CD40LG, NFATC2, KLF5, RUNX1, COL7A1, CA9, PRNP, CASP7, MSN, IL6ST, ITGB3, COL8A1, TNMD, PARP1, TSPO, ITGA2B, FAS, TFCP2, RBPJ, SEMA3A, NCKIPSD, CD163, NRG1, RRM2, FOLH1, CCL11, NF1, CTNNB1, NAXE, F3, S1PR2, TEAD4, GNA13, CD38, NOS3, SMAD1, RNGTT, INS, CDK6, BGLAP, PIK3CB, GSK3B, IL20, TNFRSF1A, TGFBR1, OSM, SRC, PSMD4, IL15, PAX2, CLIC4, COL15A1, LAMC2, MAPK3, DAB2IP, ADAM15, HPSE, MIA3, HGF, LRG1, MMP14, PRKD2, SP100, ANXA2, TTR, MYDGF, CTSD, CD47, ADORA2A, LAMA4, SEMA3E, MCTS1, ADAM17, MMP12, BAIAP2L2, HIF3A, DNMT3A, MAPK8, REM1, ATM, TLR2, F10, IL1RAPL2, IGFBP2, PDPK1, PIGF, TNC, VWF, HIPK2, ANGPTL7, TNFRSF1B, RGCC, CCNA2, LOXL2, KLF4, CCN2, HOXA5, VLDLR, LEP, PROX1, CXCL10, CYP3A4, CHRDL2, CNMD, OR10J5, NOTCH3, AZU1, F2RL1, HDAC7, CRBN, PLXNA1, HECW2, F11R, ACTB, EPAS1, NRCAM, PTGES, F5, IL17F, EP300, HDAC6, RHOB, LAMA5, PDE3B, IL10, MAPK10, ILF3, CBL, SFRP1, EPO, NDP, AAMP, S1PR3, LAMB2, FOXJ2, UQCRB, CXCL1, SERPINH1, PDPN, BTG1, ACE2, CCND1, ING1, CCN6, ESM1, IRS1, ANGPT1, IGF1R, ENPP2, CASP8, CYLD, TNFRSF12A, SDC1, HSPB1, SPRY1, FPR1, APLN, ITGA6, MYC, CGA, MUC1, PIK3C2A, LEF1, VASH1, ETS1, MCAM, LAMA2, RAF1, TFAP2A, PTPRM, STIM1, BRAF, H2AX, RUNX3, NOX4, NDRG2, LGALS9, SEMA3F, THSD7A, LAMC1, COL18A1, ISM1, TP73, BCL2L11, ECM1, DDAH1, PIK3R2, SPON1, IFI27, VASH2, CCL24, CXCL9, IL24, ETV1, ADGRL4, ABCG2, EGFL7, PROS1, SP1, EGR3, IL12A, SHARPIN, PRKCD, IL37, ADAMTSL1, PDE4A, FASLG, WNT5A, CSF3, MTDH, SULF1, PIK3CG, MMP8, TRAF3, SCUBE3, ILK, MAGI1, AMOTL1, ITGB1, FIBP, BDKRB2, PDGFD, LDHA, CDC42, MAP2K1, FAP, PLEKHG5, VCAN, EFEMP1, CREB1, SPATA13, IGFBP4, PTPN14, FSTL1, EFNB3, HTRA1, MGMT, SAT1, SPRED1, NR2F2, LYVE1, ETV6, RSPO3, RHOD, TNFSF15, PRKCA, JUN, YY1, CRYAA, CEACAM1, MAPK1, TF, ZNF304, SYNJ2BP, SH2D2A, EZH2, STAB1, AKT1, NFE2L2, NDRG1, SERPINB5, HTATIP2, EMC10, STAT5A, CXCR3, GRN, NOS2, CXCR4, IL18, MAGI2, BMPR2, NUS1, NDRG3, FKBP5, WIF1, MEIS1, SCG2, BMP4, RHOA, VAV2, PROK1, GAB2, ADIPOQ, AIMP1, NOS1, BACH1, SLC16A1, S1PR1, ECSCR, FLNA, LMO2, ROCK1, PLXDC1, ATP2B4, ADAMTS1, GPNMB, YAP1, SRPK1, S100A4, CX3CR1, SLC2A3, SERPINC1, HYAL1, BPI, NUCLEOLIN, BAIAP3, WNT2, ACTC1, LPAR1, CEMIP2, ELN, VTN, EFNB1, MMP13, KNG1, XIAP

Column: aging-15-205054-s001.xls-Sheet1-Supplementary_Table_1_Angiogenesis-related_genes_for_grade_4_diffuse_gliomas
Caption: we obtained a list of 506 angiogenesis-related genes specific to grade 4 diffuse gliomas (**Supplementary Table 1**)
Genes (506): CCL23, MMP9, BMPR2, NOX5, NOTCH3, PLAU, PITRM1, TGFA, ETS1, EMCN, TYMP, HDAC1, GIT1, COL1A1, ANXA5, F2RL1, TGFB1, ACE, IQGAP1, CHGA, PROCR, HIF1AN, ALOX5, RTN4, NRP2, CCR3, NRXN1, MYC, HECW2, HIF1A, CHRDL1, SERPINH1, AZU1, PLA2G3, CCL28, TFAP2A, WNT7A, CAV1, EFNB1, ITFG1, CASP8, EDNRA, SST, PI4KA, NOX4, HMMR, MMP19, SLIT2, FLNA, MAPK7, MGAT5, PTGS1, RETN, TLR2, NINJ1, MMP13, ESM1, ENPP2, STS, AQP1, PTP4A3, FBXW7, EGR3, EPHA1, CDC25C, IL5, EFNA3, CAPN6, FOXM1, EPO, MPO, CA9, CFH, EPHB4, BAIAP2L1, PIK3CB, BIRC5, PLXNA1, ADAM9, SFRP2, SHC1, ITGA4, PTTG1, ITGB8, C3, ITGA5, SCG2, SELE, LAMA4, MAPK8, GREM1, CD163, IL37, SIK2, BDKRB1, ETV7, ATP2B4, TLR3, COL4A6, LAMB1, CASP3, FPR1, ANTXR1, PECAM1, CDKN3, MPL, SYK, NGFR, IGFBP5, SERPINB5, CPB2, FASLG, HAS1, STAB1, PDGFC, ENPEP, RAB13, SPINK5, NCKIPSD, MMP7, CCR4, TGIF1, NDRG2, TSPAN12, CDK2, RHOC, IGFBP1, IGFBP3, PGF, F11R, VLDLR, FN1, SLC2A3, PRSS23, COL4A2, NTN4, PAK1, S1PR2, VCAM1, ETS2, SHH, CDK1, ACKR3, NDRG3, MMP2, ANGPT2, CDK6, CXCL16, SDCBP, EFEMP1, EZH2, E2F8, HMGA2, TBXAS1, HPSE, GRP, FOXP1, AGER, CD276, SFRP1, IFNA2, S1PR3, LRP5, BAIAP3, PRKX, TNFRSF12A, PDPK1, EDIL3, FGF9, EIF4EBP1, CAMP, ZC3H12A, GRN, TNNI1, GADD45A, TGFBR1, CYLD, ELN, FCGR3A, HSPG2, E2F7, LAMC1, EFNB3, COL8A1, WNT2, PDPN, PCNA, BAX, SPATA13, WIF1, PTPN3, PIK3R1, CASP7, CD47, SPP1, TNFRSF11B, APLN, MYDGF, ELK3, DPP4, CD36, LGALS1, EPHA2, EGFL7, YJEFN3, CALR, ANXA2, ADORA2A, IKBKB, RSPO3, BDNF, PTPRB, IL1RAPL2, CCBE1, PRNP, VCL, ARHGEF4, GPNMB, CD151, CHI3L1, MEOX2, MCL1, CTSL, IL7, IL10, MAPK1, ID3, NES, PLEKHG5, NPY, PRKCA, ADAMTS13, CEACAM1, S100A1, FUT1, FLT4, MET, FSTL1, MAP3K5, ID4, MMP3, PGR, ADAM12, HAS2, PON1, ETV1, CRIPTO, NDRG4, MMP14, LOXL2, HAND2, PRKCD, TNFRSF1A, CYBB, COL1A2, IL32, S100A4, HOXB13, FOXO4, PRKD2, RAP1B, MKI67, MACC1, NOS1, TNFRSF1B, COL4A1, CYBA, MAPK10, FOLH1, CXCR4, IL9, CCNB1, CRIM1, STC1, NR4A1, HEY1, MXRA8, PLAUR, CXCL9, TGFBI, NME1, ITGB1, VCAN, NAMPT, CD40, DICER1, COL5A1, IGFBP4, PRKCB, ITGA1, GPR4, RUNX1, ADTRP, MMP8, NRP1, NRG1, IL24, CCR1, BMP1, CXCL11, ALB, PLG, KLF4, SPON2, SOAT1, MAPK3, MUC1, CDKN1A, ADAMTS8, RHO, FGFR3, FGF10, IGFBP2, WNT7B, CEBPB, HPSE2, LEF1, WNT5A, CD248, SPARC, ANXA1, CDH13, SAT1, IDH1, COL22A1, LOX, NF1, CCNA2, VWF, MAGI1, RRM2, CTSB, IGFBP7, VIM, CITED4, CD44, HOXA5, MSN, SDC1, FLT3, PIGF, ITGB3, LAMA2, CALCRL, TSGA10, NPTX1, ADIPOQ, AMOTL2, AR, GATA4, EGFR, CCR5, TP53, ADORA3, FGF18, SEMA4D, PPP1R16B, MDK, SEMA3C, TAC1, FKBP5, PROS1, APP, RCAN2, NTRK2, CCL24, HOXB9, PTK2B, CSPG4, TNNI2, ARHGAP22, RAPGEF3, PDE4A, BRAF, PKD1, TERT, CSF1, THPO, B2M, YBX1, HMGCR, PTK2, CMKLR1, SP100, AKT3, TP73, LIF, ADM, LGALS3, SEMA3B, ENG, PTN, ERBB2, ECSCR, TXNIP, SOX2, ROCK2, HSPB6, ANG, PROKR2, IL4, FGFR2, CCL5, NRXN3, ADAMTSL4, SEMA3F, INS, SH2D2A, TIMP1, NTN1, CXCL10, CXCR2, SCUBE2, POFUT1, ANPEP, NGF, USP20, TSHR, MMP1, CLIC4, NCAM1, TBXA2R, SERPINE1, RRAS, COL8A2, TEK, THY1, RHOJ, IL2RA, HOXD3, RAPGEF2, EMILIN2, ADAMTS9, CP, HMOX1, STIM1, BAIAP2L2, JAM2, PTPN6, KIT, PTX3, F2, BAIAP2, PIK3R6, ETV6, PRKAA2, GDF15, F2R, SPRY1, TMSB4X, FAS, HIPK2, NODAL, ADM2, IL15, LAMB2, SOD2, SRPX2, PENK, GDF2, DDAH1, SEMA4A, FILIP1L, MAPK9, ERBB3, RASGRP1, KNG1, VEGFA, RUNX3, SCG3, ISM1, PLAT, TSPO, EPHA4, PTK7, TF, SSTR2, FASN, TNC, BTG1, KLK3, SMAD1, CCL20, PRCP, CNR2, HDAC5, CDK4, CX3CL1, PTPRM, PRKD1, ROBO4, TRAF3, ADAM8, ITGB2, EDN2, POSTN, JAG1, HK2, LGALS9, RAMP2, TEAD4, HSPB1, PAX2, IL18, MAP2K1, HFE
